Paper: PMC5645935 (part 2 of 2)
Source: Rummagene, which extracts columns of genes from supplementary tables. Genes are given as human symbols even where the study used another organism, and not in the table's order.

Column: 12943_2017_732_MOESM1_ESM.xlsx-Additional_file_1_Table_S1-Unnamed_64
Genes (19): CD177, CST2, IL13RA2, HS3ST3B1, MAFB, LAMC2, PMS2, KPTN, CORO1C, KBTBD11, BMPR1A, COL9A3, OPRL1, PPARG, AFAP1L2, DMD, CLEC7A, GADD45B, DSTN

Column: 12943_2017_732_MOESM1_ESM.xlsx-Additional_file_1_Table_S1-Unnamed_65
Genes (18): CDC42, GYS2, LASP1, COLQ, DKK2, ASPN, KCNK3, ARHGDIB, BMPR1B, IFIH1, CORO1A, CX3CL1, ENTPD3, LAMC3, PPP1R3D, GJA1, IL15, PDE10A

Column: 12943_2017_732_MOESM1_ESM.xlsx-Additional_file_1_Table_S1-Unnamed_66
Genes (19): ACVRL1, KDM6A, RARRES1, TSC1, IL15RA, PSG5, FBXO5, COMP, LIMA1, LRRC15, PDE4D, GLT8D2, ITGB3, IL4R, SLC19A3, PNKP, RELN, PDPK1, IGFBP3

Column: 12943_2017_732_MOESM1_ESM.xlsx-Additional_file_1_Table_S1-Unnamed_67
Genes (19): PMP22, ACVR2B, IL11, RHEB, LMAN1, LLGL1, LEF1, CRELD1, KLF10, DYNLL1, IL19, RHOH, SDC1, LASP1, POLA1, SEMA3C, ERG, GNG11, CDC42EP3

Column: 12943_2017_732_MOESM1_ESM.xlsx-Additional_file_1_Table_S1-Unnamed_68
Genes (19): HEPH, POLD1, GDF15, HAP1, AMPD3, CCL5, RPS19, GSN, HLA-DPA1, CD86, CRELD2, LSP1, LAS1L, IL6, ACVR2A, IL2, PPP2R2B, SPTBN2, SDC2

Column: 12943_2017_732_MOESM1_ESM.xlsx-Additional_file_1_Table_S1-Unnamed_69
Genes (19): PRB4, MDK, SPTBN1, TRAT1, ANG, NKG7, SDC3, TSPAN13, HIP1, ACVR1, LRPAP1, IL20, POLE, COL5A2, INHBA, RPS4Y1, CRIM1, MARCKS, HMCN1

Column: 12943_2017_732_MOESM1_ESM.xlsx-Additional_file_1_Table_S1-Unnamed_70
Genes (19): TEX35, ITGB6, RHOA, PRELP, SCN11A, MARCKS, SDC4, HNMT, RARRES1, MTSS1, BMP4, LPCAT3, LSM1, COL8A2, IL20RA, CCL4, NCF4, CRISPLD1, POLE2

Column: 12943_2017_732_MOESM1_ESM.xlsx-Additional_file_1_Table_S1-Unnamed_71
Genes (19): POLG, E2F5, SERPINB2, LPXN, RHOF, LRCH2, IL20RB, TCF21, CRISPLD2, SPTA1, HOPX, MYH10, SPP1, JARID2, AMIGO2, TRPC4, MADD, PRM1, AHSG

Column: 12943_2017_732_MOESM1_ESM.xlsx-Additional_file_1_Table_S1-Unnamed_72
Genes (19): SKAP2, KIF3B, MYH6, DLG1, CD93, PTGS1, CCN2, IL17C, ITK, KDM7A, EMP2, IL21, BMP2, ID2, MYH10, SV2A, PMEPA1, MAPK6, POLH

Column: 12943_2017_732_MOESM1_ESM.xlsx-Additional_file_1_Table_S1-Unnamed_73
Genes (19): ARHGEF2, CD163, IL21R, IGFBP7, KRT31, CTHRC1, F13B, RAD23B, POLI, ACVR1C, LIMA1, MYH7, MBTPS1, JUNB, ZNF703, PPP1R3C, SLC29A2, SV2B, SELPLG

Column: 12943_2017_732_MOESM1_ESM.xlsx-Additional_file_1_Table_S1-Unnamed_74
Genes (19): CCDC88A, MMP17, SV2C, ALMS1, E2F4, IL22, IFNA2, IGH, ANOS1, CCN1, POLL, GPR34, RASGRP2, GREM1, MYH9, CIT, SLC6A6, HLA-DPB1, WASF1

Column: 12943_2017_732_MOESM1_ESM.xlsx-Additional_file_1_Table_S1-Unnamed_75
Genes (18): SUCNR1, LMOD1, POLQ, SP1, MIA3, GAS2, DCN, CD3D, IL22RA1, MYL3, MOB1A, THBS1, USH1G, ACTA1, RDH5, INHBA, FGD4, KANK4

Column: 12943_2017_732_MOESM1_ESM.xlsx-Additional_file_1_Table_S1-Unnamed_76
Genes (19): CDC20, CD300A, MYL4, INTS6L, RGS12, F3, TLR2, LIMK1, BMP7, THBS2, ISM1, MS4A7, ST3GAL5, MORC2, IL22RA2, PRKCG, WASF2, RAC1, KDM6B

Column: 12943_2017_732_MOESM1_ESM.xlsx-Additional_file_1_Table_S1-Unnamed_77
Genes (18): DRC4, KIAA1755, RGS5, MYL5, IL2RB, RAD1, MPI, THBS3, ARHGEF17, DMBT1, STXBP2, AIMP1, KCNT2, PSG7, ZEB2, VILL, IL23A, BMP8B

Column: 12943_2017_732_MOESM1_ESM.xlsx-Additional_file_1_Table_S1-Unnamed_78
Genes (19): C1QB, KLF7, MRPS11, DMP1, IL23R, ADCY7, TFAP2A, ACTR3, SERPINA10, LAMA4, THBS4, SULF2, FLNB, ENTPD1, MYL6, RAD17, GCH1, ZFYVE9, TNNI3

Column: 12943_2017_732_MOESM1_ESM.xlsx-Additional_file_1_Table_S1-Unnamed_79
Genes (18): SERPINI1, CXCL3, LIF, MYL2, IL24, RAD21, FLNA, LAMB1, BLNK, BMP5, TGFB1, KCNJ8, DPT, ACTR2, MYL6B, PTGER4, TNC, KIF3C

Column: 12943_2017_732_MOESM1_ESM.xlsx-Additional_file_1_Table_S1-Unnamed_80
Genes (19): ELMO1, IL26, LMCD1, MYL9, CDC27, NAB2, SRGN, TNN, KDR, GSN, BMP6, SH3BGR, RAD23A, TGFB2, PSG2, DSPP, PLAT, LHFPL6, COL12A1

Column: 12943_2017_732_MOESM1_ESM.xlsx-Additional_file_1_Table_S1-Unnamed_81
Genes (17): DYNLL2, ITGA2, CD33, CD247, TNR, IFNL2, TJP3, ZC3H12A, ECM1, SMG1, RAD23B, CTHRC1, LMO4, ZFYVE16, NCK2, NBAS, MYL11

Column: 12943_2017_732_MOESM1_ESM.xlsx-Additional_file_1_Table_S1-Unnamed_82
Genes (18): HAUS2, NCK1, MYO18B, TNC, ECM2, AJUBA, CCR7, SNTG2, AGER, IFNL3, ACTR1A, OLR1, NCKAP1L, RAD50, THBS3, RASGRP3, TNXB, LOX

Column: 12943_2017_732_MOESM1_ESM.xlsx-Additional_file_1_Table_S1-Unnamed_83
Genes (18): SCIN, RAD51, PKP1, LTBP2, IFNLR1, INHBE, ACTR1B, TNFSF4, ADGRE2, MSN, NDN, MYO1A, SPN, COL8A1, VTN, TNFRSF11B, S100A12, EDIL3

Column: 12943_2017_732_MOESM1_ESM.xlsx-Additional_file_1_Table_S1-Unnamed_84
Genes (18): TNFRSF6B, VWF, MYO1C, HDAC5, ALOX5AP, LASP1, CCR1, RAD51B, LUM, NDRG4, CD109, ST3GAL1, KLHL20, THBS2, CFL1, EFEMP1, MMP8, IFNL1

Column: 12943_2017_732_MOESM1_ESM.xlsx-Additional_file_1_Table_S1-Unnamed_85
Genes (17): MYO3A, NDUFAF1, DCN, ACTA1, PRRX1, IL2RA, TRPV2, HDAC4, EFEMP2, MAP2, ST8SIA5, MAF, PTGER2, GHRL, RAD51C, CSF1R, MMP10

Column: 12943_2017_732_MOESM1_ESM.xlsx-Additional_file_1_Table_S1-Unnamed_86
Genes (17): VCAM1, WASL, SVIL, APOL3, IFIT2, MAP4, EGFLAM, ID1, MYO6, PALLD, IL2RB, BTK, RAC2, NDUFS1, MAN1A1, THBS1, RAD52

Column: 12943_2017_732_MOESM1_ESM.xlsx-Additional_file_1_Table_S1-Unnamed_87
Genes (17): NEDD9, MFAP5, MYO9B, TMSB4Y, GBP2, ELN, MAP7, RAD54B, IL2RG, TFPI2, FNDC1, LRRC8C, NHERF1, MGARP, LYVE1, NID2, WNT5A

Column: 12943_2017_732_MOESM1_ESM.xlsx-Additional_file_1_Table_S1-Unnamed_88
Genes (16): VAV1, MBOAT2, MGP, MXRA5, NEU3, WAS, RAD54L, DCN, MARCKS, ELSPBP1, CXCL1, TFR2, ZNF45, CD59, MYOM1, IL3

Column: 12943_2017_732_MOESM1_ESM.xlsx-Additional_file_1_Table_S1-Unnamed_89
Genes (17): ZNF460, MICOS10-NBL1, SHROOM1, TGFBR3, CEP41, RAD9A, NMBR, IL3RA, CLEC2B, HOXB3, MYOT, MEGF9, RPL27A, EMID1, ISLR, FLNB, FPR2

Column: 12943_2017_732_MOESM1_ESM.xlsx-Additional_file_1_Table_S1-Unnamed_90
Genes (15): EMILIN1, SHROOM2, MEOX1, VASP, KRTAP1-5, THBS2, NRAS, PARP4, ARHGAP28, NEB, P2RY14, IL4, RBBP8, CDC42BPB, PI15

Column: 12943_2017_732_MOESM1_ESM.xlsx-Additional_file_1_Table_S1-Unnamed_91
Genes (16): NUP160, RECQL, MEX3B, NFKBIA, THBS4, GHSR, MMP2, PALLD, F2RL2, IL4R, GYPC, PLEK2, EMILIN2, KRTAP1-5, ZFPM2, FLNA

Column: 12943_2017_732_MOESM1_ESM.xlsx-Additional_file_1_Table_S1-Unnamed_92
Genes (13): HDAC9, MRC2, PDLIM5, TLR7, DAPK1, LIMA1, EMILIN3, TMPRSS4, OR2B6, SORBS3, S100A9, RECQL4, IL5

Column: 12943_2017_732_MOESM1_ESM.xlsx-Additional_file_1_Table_S1-Unnamed_93
Genes (16): EPB41L2, EPYC, EZR, IFI30, ABCF1, IL5RA, GFAP, ORC2, ADAM12, MSC, TNFAIP3, XKRX, MRGPRF, COL3A1, PKD2, RECQL5

Column: 12943_2017_732_MOESM1_ESM.xlsx-Additional_file_1_Table_S1-Unnamed_94
Genes (15): SORBS1, ESM1, MSX2, GGCX, TMEM200A, REV1, MSRB3, TRA, MFSD1, P2RX1, FGF7, OLFML2B, SMTN, ECPAS, IL6

Column: 12943_2017_732_MOESM1_ESM.xlsx-Additional_file_1_Table_S1-Unnamed_95
Genes (14): PAF1, EYS, RASSF2, IL6R, MTSS1, ENPP2, TSPAN5, CLIC4, RFC3, ACVRL1, RNF144B, WIPF1, MYL9, USH1G

Column: 12943_2017_732_MOESM1_ESM.xlsx-Additional_file_1_Table_S1-Unnamed_96
Genes (15): CAVIN4, RASA1, PANX1, CLIC5, TMEFF2, POSTN, IL6ST, FBLN1, WASF1, ELF3, RPA1, MYLK, CILP, TPP1, TWF1

Column: 12943_2017_732_MOESM1_ESM.xlsx-Additional_file_1_Table_S1-Unnamed_97
Genes (16): NEXN, TACR1, SHROOM1, PARG, TIMP3, RHOG, WASL, RPAIN, NEDD9, FBLN2, FGF1, IL7, TYRP1, CYTH2, SIGLEC1, WASF2

Column: 12943_2017_732_MOESM1_ESM.xlsx-Additional_file_1_Table_S1-Unnamed_98
Genes (15): PEX11A, SHROOM2, SNRNP25, CLEC4A, ABLIM1, CRP, IL7R, CDSN, CCN5, TNXB, SPON2, NET1, FBLN5, RUVBL2, NID2

Column: 12943_2017_732_MOESM1_ESM.xlsx-Additional_file_1_Table_S1-Unnamed_99
Genes (15): PLXNC1, SETX, NGF, ZFPM2, NF2, PFKFB3, GZMB, SHROOM1, NRK, PRDX5, LATS1, PSG4, SHROOM4, FBLN7, IL9

Column: 12943_2017_732_MOESM1_ESM.xlsx-Additional_file_1_Table_S1-Unnamed_100
Genes (14): NFKB1, FBN1, IL9R, ADAMTS5, PVRIG, NUAK1, TAGLN, ZFX, NF1, NKX3-1, NHERF1, VILL, SMC1A, ABLIM2

Column: 12943_2017_732_MOESM1_ESM.xlsx-Additional_file_1_Table_S1-Unnamed_101
Genes (14): ACVRL1, FBN2, ZNF141, NOX4, OGN, IRF9, S100A8, PPP1R12B, RICTOR, SMTN, SHROOM2, SAMSN1, LATS2, SMUG1

Column: 12943_2017_732_MOESM1_ESM.xlsx-Additional_file_1_Table_S1-Unnamed_102
Genes (15): KCNJ15, FBN3, JAK1, ZNF236, CASP1, PPP1R37, SORBS1, CFHR1, OLFML1, SHROOM4, NUAK1, ACTR3, RACGAP1, SOD1, CH25H

Column: 12943_2017_732_MOESM1_ESM.xlsx-Additional_file_1_Table_S1-Unnamed_103
Genes (14): MYOCD, PSMC3, OSGIN2, CAPG, JAK2, CDH1, SORBS2, FGA, COL14A1, SUMO1, FOS, BCL2A1, PALLD, ACTR2

Column: 12943_2017_732_MOESM1_ESM.xlsx-Additional_file_1_Table_S1-Unnamed_104
Genes (14): JAK3, PAPSS2, TPM2, EMCN, PALLD, TDG, DYNLL1, PSMC6, FGB, KIAA0825, AMOT, SPTA1, NOD1, HLA-E

Column: 12943_2017_732_MOESM1_ESM.xlsx-Additional_file_1_Table_S1-Unnamed_105
Genes (14): CEP250, CXCR4, RAB35, LEP, KPTN, SPTAN1, RGS4, TPM1, KLRB1, PCSK5, ADM, TNP1, PCDH9, FGG

Column: 12943_2017_732_MOESM1_ESM.xlsx-Additional_file_1_Table_S1-Unnamed_106
Genes (14): DYNLL2, RAB40B, LEPR, PDGFD, TPM4, TP53, CTSS, PCDH12, SPTB, GNLY, PDGFC, CRK, FGL1, AOAH

Column: 12943_2017_732_MOESM1_ESM.xlsx-Additional_file_1_Table_S1-Unnamed_107
Genes (13): RARRES2, PDLIM4, TP73, PDGFRA, FGL2, SPTBN1, IL1RAP, ANGPTL4, LIF, MAPT, MYOT, RANBP6, RAB27A

Column: 12943_2017_732_MOESM1_ESM.xlsx-Additional_file_1_Table_S1-Unnamed_108
Genes (13): LIFR, NARF, PDLIM3, FMOD, SERPINA1, CD248, IL18RAP, CCL3L3, SPTBN2, RNF14, ESPN, TREX2, PDPN

Column: 12943_2017_732_MOESM1_ESM.xlsx-Additional_file_1_Table_S1-Unnamed_109
Genes (13): TPST2, PELI1, MPL, PDGFRB, SPTBN4, TOP2A, RNF19B, FGF7, PDZRN3, FN1, TPM3, UBE2A, MGLL

Column: 12943_2017_732_MOESM1_ESM.xlsx-Additional_file_1_Table_S1-Unnamed_110
Genes (13): PGBD5, RNF4, LBP, SRCIN1, FNDC1, C1QA, AMPH, DYNC1I1, EMP3, ADAMTS9, MYC, UBE2B, PLAGL1

Column: 12943_2017_732_MOESM1_ESM.xlsx-Additional_file_1_Table_S1-Unnamed_111
Genes (13): PLCXD1, PLAU, FNDC7, PARVG, PIK3CD, XCR1, UBE2N, SDC3, GMIP, OSM, STK38L, COL5A3, SRCIN1

Column: 12943_2017_732_MOESM1_ESM.xlsx-Additional_file_1_Table_S1-Unnamed_112
Genes (12): PLN, LCK, PKNOX2, FNDC8, IGF1, SYNPO, NFX1, UBE2V1, CXADR, ARHGEF2, OSMR, EZR

Column: 12943_2017_732_MOESM1_ESM.xlsx-Additional_file_1_Table_S1-Unnamed_113
Genes (13): KNG1, FRAS1, TNNC1, PLAUR, PIAS1, ACTA1, PLS3, UBE2V2, SP140, SERINC1, LRRC15, IL32, SORBS1

Column: 12943_2017_732_MOESM1_ESM.xlsx-Additional_file_1_Table_S1-Unnamed_114
Genes (13): PMP22, KRT34, PTPRCAP, SERPINI1, CDK1, UNG, IRAK2, MYL6B, PLCE1, PIAS2, TNNI3, GAS6, TFEC

Column: 12943_2017_732_MOESM1_ESM.xlsx-Additional_file_1_Table_S1-Unnamed_115
Genes (13): PLCXD1, CNTRL, TNNT2, GLDN, POSTN, SORBS2, LGALS9, UPF1, IL18RAP, PLEK2, TNN, PIAS3, SIK1

Column: 12943_2017_732_MOESM1_ESM.xlsx-Additional_file_1_Table_S1-Unnamed_116
Genes (13): HAPLN1, APCS, TPX2, SLC20A1, ATP8B4, PIAS4, TPM1, CCDC69, PMEPA1, PKD2, UVRAG, PRRX1, LCE2B

Column: 12943_2017_732_MOESM1_ESM.xlsx-Additional_file_1_Table_S1-Unnamed_117
Genes (13): AVIL, PSD3, SLC30A1, PODXL, BMP2, ZNF423, CHST2, PIK3CA, FLNB, SAMHD1, HAPLN2, VCP, TPM2

Column: 12943_2017_732_MOESM1_ESM.xlsx-Additional_file_1_Table_S1-Unnamed_118
Genes (13): GSAP, TAP1, FRZB, WAS, PTGIS, LYZ, HAPLN3, PPP1R14C, WRNIP1, SLC39A7, TPM3, PIK3CB, MYOM1

Column: 12943_2017_732_MOESM1_ESM.xlsx-Additional_file_1_Table_S1-Unnamed_119
Genes (13): NLRP3, SLC5A3, GBP1, TPM4, HAPLN4, XAB2, SERPING1, RAB31, PRDM1, FLNA, WIPF1, IL32, PIK3CD

Column: 12943_2017_732_MOESM1_ESM.xlsx-Additional_file_1_Table_S1-Unnamed_120
Genes (13): SYNPO, HMCN1, TSC1, RARRES2, CTSS, SLC7A5, XPC, PRR5L, ENPEP, EPB41L2, SLC39A10, PIK3CG, WAS

Column: 12943_2017_732_MOESM1_ESM.xlsx-Additional_file_1_Table_S1-Unnamed_121
Genes (13): GZMH, TWF1, RBMS3, CD14, FYB1, SLCO3A1, CHMP1A, XRCC2, SIGIRR, PRR9, HMCN2, PIK3R1, ORMDL2

Column: 12943_2017_732_MOESM1_ESM.xlsx-Additional_file_1_Table_S1-Unnamed_122
Genes (13): KLHL27, USH1G, RECK, SNRNP35, XRCC3, DIO2, PROC, CLIC4, PIK3R2, HSPG2, PTGS2, ADAM8, DHRS1

Column: 12943_2017_732_MOESM1_ESM.xlsx-Additional_file_1_Table_S1-Unnamed_123
Genes (13): EPM2AIP1, FPR1, SNRNP40, RGS2, CLIC5, PTHLH, IBSP, XRCC4, GLRX, ACTC1, PIK3R3, ALOX15, VASP

Column: 12943_2017_732_MOESM1_ESM.xlsx-Additional_file_1_Table_S1-Unnamed_124
Genes (13): RHOBTB3, RASD1, KLRG1, IGFALS, PRF1, VILL, SPRR3, PIK3R5, TRPA1, SNRPD3, XRCC6, LSP1, IL18R1

Column: 12943_2017_732_MOESM1_ESM.xlsx-Additional_file_1_Table_S1-Unnamed_125
Genes (13): PIM1, HDC, TCHP, SERPINF1, PDIA5, STK10, WAS, NEB, CD69, ATP23, IGFBP1, RASGRP3, GNAQ

Column: 12943_2017_732_MOESM1_ESM.xlsx-Additional_file_1_Table_S1-Unnamed_126
Genes (11): RASL12, MAP3K11, EREG, NT5DC1, CAPG, HLA-B, NME8, PRL, IGFBP2, SFRP2, WASF1

Column: 12943_2017_732_MOESM1_ESM.xlsx-Additional_file_1_Table_S1-Unnamed_127
Genes (12): RHOU, SFRP4, TAF12, AMOT, WASF2, PRLR, HLA-DMA, PDE2A, PIK3R3, IGFBP3, ADM, SHROOM1

Column: 12943_2017_732_MOESM1_ESM.xlsx-Additional_file_1_Table_S1-Unnamed_128
Genes (12): RYBP, PTPN11, SLC2A3, TET3, RSAD2, KPTN, CD74, SHROOM2, SPRR3, IGFBP4, TMEM132A, WASL

Column: 12943_2017_732_MOESM1_ESM.xlsx-Additional_file_1_Table_S1-Unnamed_129
Genes (12): SPTAN1, SHROOM3, IGFBP5, WIPF1, ITIH5, SMOC2, OR8D1, PTPN6, S1PR5, PLA2G7, KLRK1, TFIP11

Column: 12943_2017_732_MOESM1_ESM.xlsx-Additional_file_1_Table_S1-Unnamed_130
Genes (10): RABGAP1, IGFBP6, SNAI2, TFPI2, RPS24, PTPRE, GHRL, SDC1, SOCS1, FASLG

Column: 12943_2017_732_MOESM1_ESM.xlsx-Additional_file_1_Table_S1-Unnamed_131
Genes (10): HLA-DRA, FGF2, SHROOM4, PROS1, IGFBP7, MMP3, SEMA7A, SOCS2, SPARC, TGIF2

Column: 12943_2017_732_MOESM1_ESM.xlsx-Additional_file_1_Table_S1-Unnamed_132
Genes (10): THOC2, THAP6, VNN2, GAP43, KRTAP1-4, SOCS3, IGFBPL1, SERPINE1, NOX4, SPARCL1

Column: 12943_2017_732_MOESM1_ESM.xlsx-Additional_file_1_Table_S1-Unnamed_133
Genes (10): WNT2, CETN3, SOCS4, IGSF10, SRPX, PTAFR, TCIRG1, SETBP1, TNFRSF11B, TJP2

Column: 12943_2017_732_MOESM1_ESM.xlsx-Additional_file_1_Table_S1-Unnamed_134
Genes (10): GSTA4, SOCS5, RABGAP1L, TMEM158, SKIL, CETN1, SRPX2, IMPG1, AOC3, LRRC32

Column: 12943_2017_732_MOESM1_ESM.xlsx-Additional_file_1_Table_S1-Unnamed_135
Genes (10): CXCL1, CXCL9, TRAF5, SOCS7, CSTA, SYNPO2, SLC19A2, IMPG2, SLC41A2, KLC2

Column: 12943_2017_732_MOESM1_ESM.xlsx-Additional_file_1_Table_S1-Unnamed_136
Genes (10): SLC35F2, ZAP70, MBL2, EPB41L4B, TAGLN, SOS1, TRIP12, TENM4, ANOS1, ROS1

Column: 12943_2017_732_MOESM1_ESM.xlsx-Additional_file_1_Table_S1-Unnamed_137
Genes (10): CYB5R2, UAP1, HLA-F, KCP, SOS2, TCEAL2, NMI, SLC35F3, STAU1, FBLN2

Column: 12943_2017_732_MOESM1_ESM.xlsx-Additional_file_1_Table_S1-Unnamed_138
Genes (10): URB2, KERA, SPRED1, RTN4RL1, AMPH, HLA-G, TCF4, EGFL6, SLC46A3, ID3

Column: 12943_2017_732_MOESM1_ESM.xlsx-Additional_file_1_Table_S1-Unnamed_139
Genes (10): LAMA1, IL1B, CCR1, TGFB1I1, PLD1, CD52, NUMA1, SPRED2, UTP3, SMAD7

Column: 12943_2017_732_MOESM1_ESM.xlsx-Additional_file_1_Table_S1-Unnamed_140
Genes (10): VPS39, THBS1, CXCL2, SPRY1, PSG1, SPON1, SNAI1, CD302, LAMA2, DNALI1

Column: 12943_2017_732_MOESM1_ESM.xlsx-Additional_file_1_Table_S1-Unnamed_141
Genes (10): TMEM45A, CD200, LAMA3, EZR, SPRY2, SNCAIP, CD27, WDR46, THBS2, C5

Column: 12943_2017_732_MOESM1_ESM.xlsx-Additional_file_1_Table_S1-Unnamed_142
Genes (7): ZBTB24, LAMA4, TIMP2, TNIP3, SORBS1, SPRY3, CXCL9

Column: 12943_2017_732_MOESM1_ESM.xlsx-Additional_file_1_Table_S1-Unnamed_143
Genes (8): MEFV, LAMA5, VNN1, PF4, TIMP3, SPRY4, ZBTB18, SNX30

Column: 12943_2017_732_MOESM1_ESM.xlsx-Additional_file_1_Table_S1-Unnamed_144
Genes (8): PDLIM1, STAM, ZNF304, LAMB1, CXCL6, TLE4, SORBS2, KLC1

Column: 12943_2017_732_MOESM1_ESM.xlsx-Additional_file_1_Table_S1-Unnamed_145
Genes (8): LAMB2, ZNF394, STAM2, TMEM200A, PDE5A, SOX4, SORBS2, GPR68

Column: 12943_2017_732_MOESM1_ESM.xlsx-Additional_file_1_Table_S1-Unnamed_146
Genes (7): BUB1, SOX6, TPM2, EDN1, ZNF460, STAT1, LAMB3

Column: 12943_2017_732_MOESM1_ESM.xlsx-Additional_file_1_Table_S1-Unnamed_147
Genes (7): STAT2, VCAN, PKD2, LAMB4, SPSB1, CCL26, TRPC1

Column: 12943_2017_732_MOESM1_ESM.xlsx-Additional_file_1_Table_S1-Unnamed_148
Genes (7): STEAP2, TWIST1, MYOM1, CCL24, STAT3, FJX1, LAMC1

Column: 12943_2017_732_MOESM1_ESM.xlsx-Additional_file_1_Table_S1-Unnamed_149
Genes (7): STK17B, STAT4, LAMC2, WIPF1, FERMT1, VCAM1, TNFRSF1A

Column: 12943_2017_732_MOESM1_ESM.xlsx-Additional_file_1_Table_S1-Unnamed_150
Genes (7): GDPD3, HRH1, STK38L, VCAN, LAMC3, FYB1, STAT5A

Column: 12943_2017_732_MOESM1_ESM.xlsx-Additional_file_1_Table_S1-Unnamed_151
Genes (7): ACTC1, LGI1, CCL22, SNCA, STAT5B, SYNE1, VGLL3

Column: 12943_2017_732_MOESM1_ESM.xlsx-Additional_file_1_Table_S1-Unnamed_152
Genes (7): MCF2, STAT6, CCN4, CCL23, TAGLN3, LGI2, CCDC68

Column: 12943_2017_732_MOESM1_ESM.xlsx-Additional_file_1_Table_S1-Unnamed_153
Genes (6): LGI3, RNF19A, TBX3, ZCCHC24, CCL20, TPO

Column: 12943_2017_732_MOESM1_ESM.xlsx-Additional_file_1_Table_S1-Unnamed_154
Genes (7): BTN2A2, MEFV, LGI4, TGFB2, TSLP, BIRC5, ZFPM2

Column: 12943_2017_732_MOESM1_ESM.xlsx-Additional_file_1_Table_S1-Unnamed_155
Genes (6): IL10RB, TMX4, LRG1, TYK2, CCP110, TIMP3

Column: 12943_2017_732_MOESM1_ESM.xlsx-Additional_file_1_Table_S1-Unnamed_156
Genes (5): CCL21, LTBP1, FABP4, CEMIP2, MID1

Column: 12943_2017_732_MOESM1_ESM.xlsx-Additional_file_1_Table_S1-Unnamed_157
Genes (5): ALOX5AP, VMP1, OLFML3, LSP1, LTBP2

Column: 12943_2017_732_MOESM1_ESM.xlsx-Additional_file_1_Table_S1-Unnamed_158
Genes (5): KRT1, RAB3A, CCNB2, LTBP3, TNC

Column: 12943_2017_732_MOESM1_ESM.xlsx-Additional_file_1_Table_S1-Unnamed_159
Genes (5): ARHGDIB, GP1BA, LTBP4, CAPG, TNFAIP6

Column: 12943_2017_732_MOESM1_ESM.xlsx-Additional_file_1_Table_S1-Unnamed_160
Genes (5): LUM, TRIB1, NFATC4, BDKRB2, CNFN

Column: 12943_2017_732_MOESM1_ESM.xlsx-Additional_file_1_Table_S1-Unnamed_161
Genes (5): DNAI3, AMOT, MATN1, TSHZ3, RTN4RL2

Column: 12943_2017_732_MOESM1_ESM.xlsx-Additional_file_1_Table_S1-Unnamed_162
Genes (5): MATN2, KRTAP4-12, TSPAN2, KIF20B, C2

Column: 12943_2017_732_MOESM1_ESM.xlsx-Additional_file_1_Table_S1-Unnamed_163
Genes (5): TUFT1, KPTN, KRTAP4-12, MATN3, PTX3

Column: 12943_2017_732_MOESM1_ESM.xlsx-Additional_file_1_Table_S1-Unnamed_165
Genes (5): MTSS1, VEPH1, SCG2, MEPE, PAMR1

Column: 12943_2017_732_MOESM1_ESM.xlsx-Additional_file_1_Table_S1-Unnamed_166
Genes (5): MFAP1, NAP1L3, MPZL2, WNT2, NOX4

Column: 12943_2017_732_MOESM1_ESM.xlsx-Additional_file_1_Table_S1-Unnamed_167
Genes (5): WNT9A, LY75, PRC1, MFAP2, POP1

Column: 12943_2017_732_MOESM1_ESM.xlsx-Additional_file_1_Table_S1-Unnamed_168
Genes (5): PRLR, KLK8, MFAP3, YIPF5, TNNC1

Column: 12943_2017_732_MOESM1_ESM.xlsx-Additional_file_1_Table_S1-Unnamed_169
Genes (5): ZNF365, MFAP4, CAPZA2, FST, IL5

Column: 12943_2017_732_MOESM1_ESM.xlsx-Additional_file_1_Table_S4-Unnamed_1
Genes (109): LAMB1, ADGRL4, COPZ2, NID2, COL5A1, SNAI2, HEPH, POSTN, CCN4, RAB23, EDNRA, EGFL6, GJA1, NEDD4, PDZRN3, DPY19L1, CHN1, P3H1, PCOLCE, RCN3, TMSB15A, FAP, SLIT2, COL15A1, CACNA1G, LHFPL6, TGFBI, RCAN2, BMP1, FMO1, LY96, POGLUT2, VWF, LDB2, FKBP14, SERPINH1, COLEC12, FLI1, SEC23A, ECM1, FILIP1L, NID1, P4HA2, PTPRD, F13A1, NUDT11, TENT5A, VCAN, CDH5, PRRX1, PDGFRB, TMEM45A, CREB3L1, AMPH, COL6A2, FBN1, RHOBTB1, CALCRL, SERPINF1, ADGRF5, DAB2, GUCY1A1, SRPX, HAS2, MARCKS, CTSK, GLT8D2, FBN2, TGFB3, MAF, MAFB, SULF1, ITGA4, MYO1B, OGN, SH2B3, OLFML2B, CD248, CD93, COL6A1, COL5A3, DCHS1, PLXDC1, GPR65, TCF4, CDH11, ADAMTS2, RHOBTB3, LAMA4, OLFML3, AXL, COL1A1, PVALB, ATP10D, FSTL1, SPON2, MAGED2, ADAM12, TDO2, PMP22, COL6A3, MAN1A1, SCG2, CDR2, SHOX2, COL4A1, FZD1, PAPSS2, COL5A2

Column: 12943_2017_732_MOESM1_ESM.xlsx-Additional_file_1_Table_S5-Unnamed_1
Genes (283): EHD2, MRC2, ELK3, STX12, PCOLCE, PARVA, LAMB1, MAFB, PTGFRN, ADGRF5, PCSK5, C3orf80, RIC1, DAB2, JAM3, SHC1, RCN3, ADGRL4, SERPINF1, CREB3L1, MORF4L1, LAMA4, COL12A1, PCLAF, PTGER3, FN1, GLI3, LHFPL6, CHN1, TUBB2A, ZNF697, GASK1B, PEAK1, SLC30A4, KCNE4, SH3PXD2B, NOP10, BICC1, NRP1, RUNX1T1, ARHGAP31, ALPK2, AKAP13, OSTC, OLFML1, VCAM1, CDH11, FSTL1, GJB2, ACKR4, GNB4, COL16A1, DCHS1, TGFB1I1, PLPP1, ANGPTL2, UPK1B, EPAS1, FEZ1, PLAC9, ELFN1, CALHM5, ARHGAP28, LOX, TGFB3, HEPH, FRMD6, TSHZ3, CTHRC1, CLIC4, RCAN2, COL4A2, TDO2, CCN4, MMP19, BMP1, EMCN, AEBP1, MMP2, NID2, SCG2, MARCKS, TENT5A, LUM, PHETA2, ADGRA2, DEPDC7, PRKG1, NID1, DAAM2, SULF2, FILIP1L, XYLT1, TEK, LGALS1, COL5A3, EMC7, SNAI2, AMPH, P3H4, DSE, GAS7, PTPRD, HMGN2, ARSB, LDB2, MAPRE2, HIC1, PRDM1, LUZP1, MRGPRF, VCAN, THBS2, TWIST2, OLFML2B, SERPINH1, ZNF469, TANC2, RGS4, ADAM19, SHOX2, NEDD4, PBX3, TMEM45A, TGFBI, ZNF106, VAMP5, MN1, FBN1, ENPEP, KDELR3, TMEM167A, SPARC, PIK3CD, ECM1, SH3PXD2A, COL4A1, ITGB1, DST, DCN, CFHR2, COL6A6, SEC11A, EMILIN1, GPC6, EGFLAM, BNC1, ADAMTS14, MAP1A, SEC24D, SEC31A, ACVRL1, PDE10A, ARPC2, HEG1, FAP, CAPZB, GAL3ST4, GOLM1, SEC23A, TWIST1, GALNT5, TCEAL7, COLEC12, SULF1, PLXDC1, FOXP1, FAM114A1, EID1, ADAM12, SPRED1, GNG2, GPX8, SCARB2, SRPX2, IGDCC4, PANX1, TBC1D2B, COL6A3, NUAK1, RAB31, FZD1, NBL1, LOXL2, ZCCHC24, CARD6, FSTL3, MYCT1, CTSK, SRPX, PMP22, ANTXR2, TUBB6, CCDC80, PIEZO2, ARHGAP1, CDH5, CRISPLD2, GLT8D2, UBE2QL1, LZTS1, GUCY1A1, TIMP2, PDGFRL, POSTN, EGFL6, FKBP14, PAPSS2, BASP1, ZEB2, WIPF1, PDPN, POGLUT2, CD248, OGN, NAV1, CLEC2B, FAM114A2, PRRX1, MICAL2, ADAMTS2, COL1A2, APLNR, NDN, CD99, TCF4, COL6A2, IKBIP, GJA1, CLMP, COPZ2, PVALB, TMEM200B, HSPA12B, VGLL3, ITGA1, HTRA1, PDGFRB, AVPR1A, COL3A1, P3H1, GAS1, CHSY3, C1QTNF1, LIMA1, CEMIP2, AGTR1, MXRA5, IL1R1, COL5A1, ITGAV, BHLHE22, PDGFRA, LHFPL2, KIF26B, C1QTNF6, PITX2, ROBO4, OLFML3, COL1A1, COL5A2, FMO1, SMYD3, MAPK6, IGFL2, COL6A1, PDE7B, PI15, MARVELD1, INPP5F, TSPAN5, MMD, ADAMTS12, VSNL1, CNRIP1, FKBP7, TNFAIP6, AQP1, SEMA7A, RAB27A, ITGA5, CD93, MYO1B

Column: 12943_2017_732_MOESM1_ESM.xlsx-Additional_file_1_Table_S6-Unnamed_1
Genes (77): CD248, POGLUT2, PDGFRB, NEDD4, MAFB, FKBP14, COL6A3, COL1A1, COLEC12, TMEM45A, FZD1, DCHS1, TENT5A, ADAMTS2, CHN1, BMP1, OLFML3, COL4A1, GUCY1A1, FBN1, SRPX, SHOX2, COL5A3, PRRX1, NID1, LHFPL6, CCN4, COL5A1, COL5A2, CD93, PLXDC1, CREB3L1, SNAI2, CTSK, COL6A2, FMO1, OLFML2B, FILIP1L, EGFL6, SCG2, OGN, HEPH, TGFBI, CDH5, SULF1, DAB2, LAMB1, VCAN, NID2, COL6A1, GLT8D2, SEC23A, RCN3, TCF4, LDB2, AMPH, CDH11, POSTN, LAMA4, ECM1, SERPINF1, PAPSS2, RCAN2, SERPINH1, FSTL1, TGFB3, PTPRD, PCOLCE, COPZ2, MYO1B, PMP22, TDO2, MARCKS, FAP, GJA1, ADAM12, PVALB
